Paper: PMC7595857
Gene lists read by software from the paper's tables and supplementary files (Rummagene). Names were converted to human gene symbols, whatever the organism studied; row order is not kept.

Column: cjh-41-09-749.nxml--目标基因
Caption: 3. Ph样FISH多探针检测：参考Roberts等[8]的研究，根据Ph样ALL的遗传学特征，设计针对ABL1、ABL2、JAK2、CRLF2、CSF1R、EPOR、PDGFRB、P2RY8基因断裂重排的Ph样FISH多探针（**表1**  Ph样多探针的目标基因及探针设计ABL1ABL2JAK2CSF1REPORCRLF2PDGFRBP2RY8
Genes (8): CRLF2, JAK2, ABL2, ABL1, PDGFRB, CSF1R, EPOR, P2RY8
